Source: Rummagene, which extracts columns of genes from supplementary tables. Genes are given as human symbols even where the study used another organism, and not in the table's order.

Genes (14): BBS2, BBS1, CEP290, BBIP1, TRIM32, AR, BBS5, BBS12, BBS10, MKS1, IFT172, BBS7, TTC8, SDCCAG8
Column: v1.xml-Table_2-Gene

Paper: PMC13594860
